Gene lists read by software from the paper's tables and supplementary files (Rummagene). Names were converted to human gene symbols, whatever the organism studied; row order is not kept.

Genes (1475): PGRMC1 NOL11 TTLL4 SLBP UMPS FIRRM CTPS1 DDX47 GRPEL1 INSIG1 TRIP13 P4HA2 PROS1 DLAT LDHA POLE3 NR2F2 ANXA9 NUP37 PSMA3 PDSS1 NEIL3 MRPL16 MRPL19 CDC25A PDIA6 RBBP7 CEPT1 SMC3 KIF18A DCK MRM3 NMD3 SNRPC IQCB1 CCNB2 NOL6 TOE1 GINS2 REEP4 PTPRG HIRIP3 ATP1B1 SRSF10 SRSF3 DSCC1 CSTF2 HLA-F PBK PIGK AK2 IFNAR2 ERLIN1 METTL13 MLEC SLCO4A1 GART JAK2 CKS1B POLE RNF6 LBHD1 KIF20B PSIP1 ATG3 RECQL4 ABCD3 ADHFE1 DESI2 NAB2 BRCA2 RPS6KA3 POLA1 PRC1 CTR9 IDE EIF3M RRP15 NUP188 PHLDA1 PNP DDX10 HSP90AA1 ATAD3A CHAF1A CCDC88C PRDX6 PRIM1 OPN3 IPO5 NUP93 ATP5MC3 QTRT2 PSRC1 DCTN5 ESPL1 R3HDM1 ACYP1 CELSR2 BARD1 GINS4 SLC10A3 RTCA PSMC3 MAMLD1 CHEK1 ADCY1 COL21A1 PISD MRE11 PCYOX1L RFWD3 GGCT CA2 EMP2 WDR43 GPHRB ATR PIH1D1 RBBP8 ECT2 OGFOD3 BLM MTHFD2 JAK1 PHB1 POLD2 ZNF107 ERP44 EEF1E1 GCA DCAF16 CDC25C DPH2 NDC1 SUV39H1 MRPL57 FANCI ISYNA1 MTPAP IL17RB SEMA3B NUP54 MKI67 TTF2 PTTG1 IL6ST CKAP2 PASK TUBB FARP1 SCARB1 DNAJC10 PRSS23 PDS5A BORA KRT13 MAPRE1 ZNHIT6 DNAJC12 ELF1 CA12 GGH CAPN15 CENPB BRIX1 CYREN SPC25 DNAJC2 SLC1A5 CAND1 E2F1 ENOPH1 MRPS16 XPOT TMEM97 DNAJA1 MCM3 SLC7A8 OGFOD1 TROAP NUP42 LMNB1 HMGA1 PES1 ASNS HSPA4 PODXL OXCT1 PAXIP1 BUD23 ALDH3A2 ERAL1 ADCY3 LIG1 PPIH GTPBP8 CENPQ NLE1 MRPS2 NMRK1 ZDHHC6 TCP1 TRA2B KIF20A CTNNAL1 FAS PROCR TFAM CSNK2A1 IMPA2 FDXR KIFC1 MAK16 LCMT2 EMC9 GINS3 UPF3B SBF2 SLC25A15 MTO1 SSRP1 CCDC85B RMI1 FIBP MRPL17 AARS1 ELOVL2 REEP1 CEBPG EIF3B DNAJB9 SLC39A6 PSMC3IP TTF1 CDC20 CCNB1 CALCR TTI1 MED28 TIMM8A DEPTOR CKLF UCK2 CCL20 NEMP1 CCNH RACGAP1 LSM5 SNRPA1 PPAT SNRPD1 LBR RRP1B NIP7 DBF4 AGR2 RHBDF2 TIMCC MRPL3 LYRM4 KIF4A MANF OVOL2 OLFML2A PMS1 FKBP5 NMT1 UBIAD1 GOT2 NABP2 ELOVL5 FXN HOOK1 AP2B1 RET ISOC1 CXCL12 NUP85 H4C3 ASMTL TRAF3IP2 SMC6 USP10 TUBA3C RAB5IF DTL PBX3 HDDC2 CCNB1IP1 SLC22A5 CCT6A PRORP HSD17B12 LSM4 NAT10 FUT4 TELO2 GPRC5A POP1 HNRNPR CHCHD3 RAD54L IARS1 IDH3A CYP26B1 EIF2S2 HACD3 PEX3 ISG20 CBX5 MTHFD1 SLC26A2 TSC22D2 NOL9 NMB DDX39A PHF10 CBFB DIAPH1 WTAP SRRM1 APIP CCL2 AUNIP MRPS27 PGAM1 UTP18 MCM7 RBL1 SUZ12 EXOSC8 CDC25B DPY19L1 CALR SNRPA BUB1B FARSA SEPHS1 CHCHD2 CHST8 SLC39A14 IFRD2 KLHL7 ABHD5 ODF2 TCERG1 SPA17 EPS15L1 OLFM1 SPAG5 SIVA1 EMC6 SYNE2 STK24 CUTC KPNB1 HNRNPH3 U2SURP CTSC AGPAT5 PGR ADCY9 TBPL1 PKMYT1 TUBA3D GTPBP4 RAB31 SIAH2 CBX3 SYBU PTDSS1 GAD1 ICMT HJURP MZT2B SGK3 ZPR1 GABPB1 TSR1 SLC19A2 PLA2G12A NPRL3 BRCC3 SHMT2 TMED5 KLF10 EFHD2 SUB1 SAP30 VRK2 CEBPB CPSF6 SKP2 ADISSP STT3A CSE1L DDB2 LRPPRC CIAO1 ANP32B CCN5 CISH HNRNPAB DARS1 PLAGL1 TGIF2 DTNA DIO1 FASTKD4 NOP2 GRK6 NSD2 YEATS4 AURKA H2AZ1 PTGES3 E2F8 RPP40 PMCH HOXC6 NCAPD2 NUDC ELOVL6 TFRC TIPIN RGS3 SLC35B1 ANP32E PTCD3 NOC3L ATAD2 NUFIP1 C8orf33 VRK1 ABHD2 HAT1 SLC27A2 OLFML3 PPIF BTG3 ITGB3BP FLAD1 FAM216A ENDOD1 EXT2 AIFM1 IMP4 MRPL35 TUBB6 MRPL15 SNRPG PRLR CDKN2C KHK TPR ERG28 PDCD5 RNFT1 RPL39L PSMG1 HMGCS1 CACYBP ASPH ALG8 RPA1 RGS10 MCM10 DYRK4 SUPT16H TFF2 TMED2 DCTPP1 TIMM8B RNASEH2A SUSD4 PITPNC1 ETF1 IGF1R RBFA MXD3 RNASEH1 SMC1A UXT GPHN FN1 NF2 TFF3 BUB1 AIMP2 TMEM33 NAA15 POLR3E TSN EI24 METTL1 HNRNPU PAPSS2 VEGFA POLD1 TSPAN5 NUP210 GEMIN4 KLF4 RAD23A SLC30A1 FLNB DESI1 YBX1 ACD PLPP3 DEPDC1 SUMF2 TRMT1 TTLL5 MIS12 AVEN PTMA TENT4A TATDN2 HMGN2 PARPBP DTYMK EXOSC9 CDCA8 RPE SERPINA3 RNF24 MOCS2 TIMM10 ANAPC1 CSPG5 KCTD9 DDX21 CITED2 TUBB4B ACAT2 MICB TUBA1B CDC45 SRPRB ITPRID2 CEP57 MRPS17 LSG1 CKS2 PTRH2 PFDN2 MOCOS EPB41L3 ALG5 TMCC1 SLC16A1 AMMECR1 SERPINB6 SDF2L1 TBC1D1 SLC27A5 JUND SLIRP ATP5MC1 UNG RPA3 GPN2 RAI14 FASTKD2 VKORC1 ZNF593 RPIA DERA COMMD4 ORC1 MCFD2 KIAA0586 TFPI2 NOLC1 COA1 METTL3 EMC7 DHFR NEK2 ECI1 NAE1 CYB5A SERPINA1 H1-0 SPATS2L ZNF232 NT5C2 MPC1 STK17A EIF2S1 CALM3 MED13L ELP5 AGMAT THYN1 CHRNA5 ASF1B NUSAP1 TARS1 NME2 DLC1 GEM PTGES2 MSH6 MAD2L1 PIP4K2A MTRR CTSD HEATR1 GTSE1 MRPL13 MRPL23 XPO1 KCNK5 POLE2 RESF1 IFITM1 ODC1 SERBP1 NCAPG2 ATP13A3 ABCG2 TOPBP1 STOML2 BLMH NDUFAF4 TEX30 BIN3 TUBGCP4 SEMA3C EZH2 COLGALT1 MRPS11 RLN2 BUB3 SEH1L AIMP1 EMC1 H1-10 POLR1G NUP88 TPBG GREB1 CSK PSME3 SLC7A5 ARHGAP19 NOAZFP ORC5 TTK PHGDH PDIA4 NDC80 SOX3 SACS CDV3 DNA2 PAPOLA CSTF3 CPNE3 RRM1 EGR3 KIF11 NIF3L1 CD320 ISG20L2 KIF2A PLCB1 TSPAN4 RFC5 UBE2M PPIB PDHX IVNS1ABP VDAC3 HINT1 PEA15 TIPARP ZNF93 GLB1L2 PNO1 RANBP1 NREP MPZL1 WBP11 SET SULT2B1 TRAP1 CISD1 WDHD1 UGDH DNMT3B POLQ SHMT1 HPSE PLAAT3 GARS1 LARGE1 F5 SVIL MAGT1 SGK1 DR1 PLK1 TK1 TOMM40 PRKD3 TMEM14B MECR FXYD3 GCLM PTP4A1 ADD3 POLR2G THOC6 FOXC1 PARM1 RHOBTB3 CCNA2 CEP55 UNC119 MOB1A NASP SLC29A1 COQ2 DCLRE1B TNPO1 EXOG RXYLT1 ISOC2 KRR1 EED NOP14 LARP1 METTL4 NAT1 RABEP1 FOS PCDH7 TWNK BLVRB TMEM164 MPPED2 MGP EXO1 HSPE1 IRAK1 RBM28 KPNA3 UCHL3 FANCL TMEM70 PRNP MRPL22 GMNN DHX9 GPSM2 PA2G4 PSME2 SNRPD2 PPP2R1B ARG2 CEP43 GLS2 ERCC6L AGFG1 KNTC1 KIF23 CLPB UBE2C PSMD12 SHQ1 GTF3A CYCS SAXO6 HOXC11 NAP1L1 NBN ASB13 INTS7 ELL2 EIF5B ALG6 CEP135 CPOX RAD51AP1 H2AX PDCD11 MTDH PFAS LIMD1 PRKRA ARL6IP1 SPCS3 WDR12 TMX4 SMC4 TUBA1C TENT5C NAA50 PRDX4 ATP6V0A2 KARS1 PSMD11 WAPL APOBEC3B MARS1 PAICS SLC25A32 BMAL2 TWSG1 HSP90B1 MRPL18 CDKN3 TMPO RCC1 MRPS30 SYK RIPPLY3 UTP20 XPO6 CYB5B DNPH1 DDX56 ASCL1 NHERF1 HS3ST3A1 LRIG1 FDPS KCNK1 MSTO1 CAV1 HAUS7 NBPF3 YWHAE RUVBL2 NSMAF PAM16 TENT5A GEMIN2 RUVBL1 ANAPC5 RECQL HNRNPA3 XRCC5 RNF167 HSPA14 ADAM15 CHAF1B PLP2 LSM3 CAP2 NETO2 PRMT5 DNMT1 NOL8 SORD DNAAF1 TRMT5 SLC1A4 GNA14 WFS1 TRMU SLC47A1 DHTKD1 STC2 PSMD14 PTEN PSMA2 RBM15 TNFSF10 PLEK2 BYSL XRCC4 NUDT15 CENPE SRSF7 POGK ZNF267 JPT1 CCT3 SNX24 TPRKB NOL7 NUDT1 TBX2 CHSY1 STMN1 CORO1C NAGA STARD7 PABPN1 EIF1AX MRPS10 M6PR PPAN WDR62 TIMM9 CDCA3 FAT1 HSPH1 TTC27 FANCA AHSA1 POLR3B AMFR ATP1B3 NXPH3 HSPB8 ORC2 NIT2 NOP56 FADS1 LRRC59 POP5 RITA1 UTP14A MRPL40 TOMM70 RFC1 MYC LUC7L2 KPNA2 EIF2S3 ME2 CAD SMS SRP72 FUBP1 HBS1L PEG10 TIMELESS BCL2 VARS1 NRGN GAB2 ACP1 TFAP2C MYB TOP2A MSMO1 COG8 MBNL1 PARP1 UGT2B15 CNOT7 NFKB1 RAD50 MGST2 FTSJ1 NQO2 EFCAB11 FJX1 CDC6 MTA1 HSP90AB1 DUT NUP98 NRCAM CPAP CCT5 WDR3 CD44 HOXC4 PRP4K NTAQ1 ITGAE THOC5 DIMT1 SSX2IP PEX11A MRPL42 CCNE2 NCAPH2 TRIT1 GINS1 MTREX PCLAF GFRA1 BRCA1 EBP SYNCRIP CENPA NHP2 PAK1IP1 ADCK2 NAA10 RAN HADH HIPK2 CDC27 ZFAND1 TUBD1 DDX3X SPTSSA HSPA2 C12orf43 PMAIP1 DHCR7 IP6K1 SART3 IMPDH2 NIPA2 CIT TEAD4 AHCYL1 SRPK1 TNIP1 CADM1 SENP3 PUDP AP1S2 SLC5A3 HMGB2 BAZ1A TMA16 HSPA9 SRSF1 EIF2B3 SMC2 RRM2 FANCG MYL6B EIF4EBP1 MEST NUP160 HOXC10 NAA16 FKBP4 CSTF1 ORC6 UTP11 SNRNP25 HSPA13 ATF5 POC1B PSAT1 CKAP5 PHTF1 IPO4 SLC25A5 NPM3 NPM1 SLC1A1 POLR1D CXCL10 IPO9 TIAM1 ADI1 GSTO1 CENPN MDC1 ALG3 PPRC1 PSMB2 ZWILCH CCDC86 RFC2 ABCE1 CREBL2 MLH1 TACC3 PDZK1 CLN6 TUBA4A GLUL TDP1 E2F3 DARS2 RSL1D1 LYRM1 LMNB2 LRRFIP2 THG1L HELLS TMEM126B STIP1 POLR3K FBL RAE1 TUBA1A CCND3 IGFBP4 HSPA4L HAX1 GPN3 NCAPG TXNDC5 DDAH1 COPS3 GRHL2 YBX2 MIS18BP1 MEPCE CENPU HEY2 DPAGT1 IGSF1 AK6 TMEM38B TYMS RNF138 OSTF1 PAXBP1 PREB SNRPF ACTL6A RIDA BRIP1 CARD10 NUP153 FKBP11 KIF22 F12 CDK4 CMC2 B3GALNT1 POLR2H DHRS2 GNL3L ITCH MCM2 YARS1 PCNT MICAL2 WDR74 SCD FBXW11 NUP43 SNRPB SF3B3 RRP8 MELK PIM2 UBE2A CENPM RIPK2 PCNA HOXC8 PCK2 TEX10 DSG2 TOR3A CDCA4 RFC4 CDKN1B GAR1 GBE1 AEN CXCL8 GNA13 TLCD3A PLOD2 AIDA SMPD4 DYNLT3 FDX1 SQLE RPRD1A GLRX2 ILF3 UBE2S DLGAP5 ASS1 TUBG1 GJA9 ALDOC ZFX RAMP1 SP3 AK4 LCP1 LHFPL6 GALE SLC7A1 SGPP1 NOC2L NCAPH ZNF576 KLK11 FASTKD3 CROT RAD21 TMEM109 CDT1 LSM8 PRPS2 THAP10 RAP1GDS1 MSH2 RPP30 XRCC3 PLK4 NFATC2IP KATNA1 TFDP1 TMX1 KIF15 RAPGEFL1 LRP8 SLC19A1 H2AZ2 ZW10 MRTO4 PRPF4 ABCF2 CMC4 NMU POLR1C RRP1 ICAM3 WEE1 STIL CCT7 KIF14 MTUS1 CANX MREG COIL CDK1 TFF1 SS18L2 HMGCR GAL ENOSF1 WDR77 FCMR STAT6 AMD1 POLD3 LAMA3 ENTR1 FHL1 GEMIN6 DCLRE1C EHD1 SAC3D1 CDK2 GNL3 PCM1 FAM111A CFAP20 PABPC4 TMPRSS3 TMEM123 BCS1L PPP2R5C ASPM SLC25A10 IPO7 USP1 SIPA1L1 SPDL1 SRM NRIP1 MRPL39 PUM3 NUP107 KIF2C CXCL1 MPC2 POGLUT1 UTP25 IFT25 SFMBT1 NXT1 CHPT1 COA7 MTERF3 HIGD1A PRKACB MZT2A GMPS TAF5 LSM7 HOMER2 DDX54 PTBP3 ACTR2 RAD54B SCPEP1 MCM6 MRM2 MGAT2 GLA PSMB10 RPA2 PLPBP CDC7 RAB27A ARL3 YWHAH FOXK2 FH SSB PARP2 MRPS12 PUS7 ZBED8 BCLAF1 COTL1 NUP205 EXOSC5 GGA2 MCM4 TCOF1 LYPLA1 EEF1AKMT3 PFKP MORC4 B4GALT2 SNX5 PIR ACOT7 MYBL2 POLR2D EIF3J ELAC2 KHSRP ZMYM1 ADSL MACF1 LAGE3 MRPL4 PRKDC SRR CEP85 THOP1 CHEK2 CENPI CA8 LSM2 WNK1 EID1 EPRS1 SDC2 ZNF552 SMPDL3B DKC1 WDR46 RBMX NOTCH2 DONSON PRIM2 TAF1D NCBP1 BOLA2B MYOF PPP3CA BIRC5 CCT8 FEN1 LSM6 ORC3 FOXM1 EMC8 MAST2 EBNA1BP2 PTGES EIF5AL1 DSCAM CDC123 NUP50 SLC39A8 NOP16 CENPF MRPL11 OIP5 AFF1 TPD52L1 LRRC40 HMMR PPID NUDT21 SLC25A24 NENF ADORA1 ZBED4 AHCY TBC1D31 SNRNP40 GCSH MPPE1 SHCBP1 RAD51C AP1B1 MBD3 PLAC1 MINDY1 FDFT1 CTPS2 COA4 MCUB SF3A3 SRSF2 HACD2 CCT2 SSR1 GLE1 PLSCR1 AURKB BFSP2 ILF2 PUS1 MYBL1 PTBP1 RSRC1 TPX2 NAV2 EIF4E C11orf24 CCNF DNAJA3 NUP155 APOOL PNN EXOSC2 ZWINT FBXO5 XRCC6 DDX11 DEK KAT2A WDR76 RAD51 SLC39A4 NUP62 NCAPD3 CNOT9 RAD1 ACOT13 TMEM147 NKRF DCPS HSPD1 RFC3 NPY1R SMCHD1 UTP14C HAUS4 TP53 POLR1E MIS18A CENPS LIAS CLCC1 GCH1 PIMREG MBD4 PCP4 RPAP3 SNX10 MYCBP UCHL5 CSTF2T GMDS POLA2 YAF2 MCM5 AOX1 RUBCNL DSN1 NFIC FKBPL CCND1 C1QBP NARS2 CRELD2 SFT2D2 AKAP1 SNCA STAG1 MAPT
Column: 1752-0509-5-138-S1.XLS-Late_0_05_up_probes_ann_txt-Ensembl_gene_ID

Genes (1539): MYO1B TMEM140 FSCN1 DAG1 GLTP PPFIBP2 WDR6 RBM5 RASL11B ARID5B PMEPA1 CLSTN1 CARMIL1 FBXO3 CDKN1A PIK3C3 SNAI2 P2RY2 SGMS1 KDM4A ASAH1 LYN NR2C1 VPS28 SLC35E2B ARHGAP12 H1-2 RERE NQO1 DMXL1 F11R UPK3B TERF2IP LGALS3 STK38 CA5B IQGAP1 ACTG2 SMAD3 LARP6 ALDH6A1 LYPD1 ITGAV SLC35D2 GTF3C1 GAS2L1 RBKS ASAP1 BIK MOSPD1 MSX2 ACOX3 CLU VAMP8 CANT1 UBR4 PLPPR2 PHLDA3 AHR KIAA0319L MMUT SH3BGRL3 VPS37C CTDSP2 PTPN13 TOB2 SLC12A7 SCP2 FAM53B GYG2 ZSWIM8 SLC17A5 RWDD2A OTUB1 TDRD7 C3orf52 GPATCH2 SLC4A1AP PPP2R5B ZNF91 BEX4 CCDC92 CHST12 JAG1 CERK MXI1 GATD3 FILIP1L OSBPL8 CREB3L2 SHROOM2 LTF ZNF211 WDR26 BLTP1 DNAJC16 KDM3A SYTL2 ARHGEF10L TPP1 HCFC1R1 HEBP1 SDC1 KLF5 PLS1 ZBTB10 ING4 PJA1 WWC3 SPATA20 DENND4C ABHD3 PLEC MT1H ARF4 PCSK6 RETREG1 S100A11 SGSH PPFIBP1 APPBP2 PIK3C2B TMC6 PLXNA3 SYT17 BSDC1 CCN1 INSR POGZ RTL8C DLX2 METTL25B RGL2 TTC39A SHFL PRMT2 EPS8L2 BMPR2 FZD4 EPHB4 EFR3A TPM4 COPB1 ADIRF SMAD6 PPOX BNIP3L DCTN2 PIK3IP1 NOL3 ACSS3 DUSP8 IL13RA1 VAT1 FTO FBXO11 HCAR3 TACSTD2 CTNNA1 AKTIP LTA4H ZDHHC7 COBLL1 CACNB3 INPPL1 CDH3 CD46 MINPP1 FMO5 SCCPDH RHOT1 RNF43 HAGH CYP4B1 CDK17 NVL ANK3 NEDD4L KIFBP RND1 GSTZ1 ATG2A SERPINI1 CRNKL1 MAP4K4 STEAP3 RFC5 NCOA2 FZD2 RAB26 PITPNA UCKL1 FERMT2 SEC22B BCAM PLEKHB2 ICA1 RBL2 DENND2D CYTH2 IFNGR2 FGF13 TSG101 IGFBP3 DCTN1 DYNLT1 PPP2R1A PTGER4 TRAM2 PLPP2 NBR1 R3HDM2 TIA1 LDOC1 DNAJC1 GNS PDZRN3 PLGLB2 NACC2 GAA RAB29 TRIB2 RABGAP1 USP11 TFPI GPR137B GABBR2 JUNB L1CAM PIGP ZNF24 CYRIB MAP4 DBN1 SLC9A1 SSH3 JUP SNTB2 DUSP1 CAPNS1 MACO1 TTC9 ADRA2C MAP1B RALB KIF3B TLE1 CAST TSC2 STBD1 MLPH MIOS SECISBP2 MECOM ATP7A C1orf56 SLC75A1 ROGDI TNS2 RALGAPA1 ACAA2 MAOA KMT5B MTFR1 GABARAPL2 RASA1 FKBP9 MYO6 HSBP1 DVL3 SASH1 LRRK1 SERINC3 DDX60 CRABP2 TGFB2 GRAMD2B DICER1 AKAP8L LAMB1 DRAM1 RIOK3 CDK19 COL18A1 NCK2 RBMS1 RUBCN LPP CFAP206 ABCC3 MMD CTSH NAXD ZKSCAN1 KRT86 APLP2 CCZ1 FNBP1 RNF13 DNAJC15 RBM8A COPB2 FUCA1 RALGDS HSPA1A OSR2 SCARB2 HMGCL VAMP5 TGFBI LXN NDST2 RNF44 TSPAN12 ZER1 KYAT3 POFUT2 GRN CHKA ETHE1 QSOX1 RBM39 NUCB1 STRN4 PRODH MANBA ST3GAL5 GBP2 PARVA IRF9 ENPP1 FGFR4 RGCC STAT4 HSPA1B RAB20 MFAP3L S100A10 COPZ2 MAGEH1 FBN2 SIDT1 TSPAN15 CRISPLD2 SLC16A2 CHCHD7 APOD VASP TSPAN9 ESR1 CDC14B PLCE1 ABCC1 SYF2 CALD1 FUT8 VAMP3 PDLIM5 EIF4ENIF1 SH3GLB2 SEC24A RAI2 ACSL3 PMPCB PAIP1 SLC39A7 TRIB3 BBS4 NDRG1 MB RAPGEF2 RIPK4 SKP1 DYNC1LI1 PXDC1 RFNG ZNF226 ENC1 THBS3 BCAS3 YPEL5 KRT8 LTBP1 AUH STK38L SUSD6 RND3 WIPI2 DHRS7 COQ10B NAPA ARHGAP1 ADCY6 NRBP1 ATXN1 TRIOBP EIF2AK3 UBR2 ACAA1 ZNF217 NME6 TRPS1 HTRA1 ID1 TMEM41B FLOT2 CFD BLNK GM2A HPN MEF2A DUSP2 AP2A2 IFIT1 TLE5 SYNGR3 COL4A5 CCDC6 PVALB ACTN4 TRIM8 CAPN2 SLC41A3 PSAP BHLHE40 STAM2 ATP6V0D1 CUX1 SECISBP2L CSNK1E TJP2 ARL6IP5 ZXDC MZF1 MTCL1 RIN2 WDR11 IQCK TCF7L2 VPS13B PRKCZ RFX5 SH3GL1 TIMP3 UBA1 KRT7 HECTD3 FURIN TMEM131L COL5A1 GGTLC1 ZNF350 FNBP1L REST INAVA ZNF292 GATA2 YIPF3 FAM168A AGRN SMYD3 SPTBN1 SRI ZNF281 TAX1BP3 EPHB3 PLXNA1 CYB5R1 UBA3 MAPK12 IGSF3 IDH1 SESN1 GAREM1 ABI1 AMOTL2 MT1X BACE1 CSRP1 ARL4C SGSM3 CSGALNACT1 KYNU CREB3L1 TRIM2 FAM193B IGF2R SH3BGRL PNISR RHBDF1 BCOR ENSA HS1BP3 RAP1GAP TSNAX SQSTM1 DYNLRB1 HERPUD1 CHP1 IER3 SMARCE1 STX6 PTPRU IFI27 GIPC1 OPTN COMMD9 MIA3 NAGK NUDT4 OSBPL2 ATP6V0E2 PINK1 WIPF2 CLC INSIG2 TBCB FBXO38 PTPRK TRAF5 SDC4 TMEM184B GTF2I RIT1 CEACAM5 CYP1A1 SORL1 KDM5A KLF6 CD164 NIPSNAP2 ACACA IDH2 AVL9 PLA2G4C ITGB6 BRD3OS GOLPH3 NDRG3 H4C8 FOXI1 BAZ2B KAT2B PATJ CIB1 WDR37 YIPF5 PGLS DDR1 TMPRSS2 MID1IP1 STON1 H2AC11 RXRA SLC67A1 WASHC3 TEAD3 DDIT4 CYFIP2 SEMA4C NDFIP1 KDM5B PTK6 EPS8 PRRC2B SNAP23 SATB1 CDK5 GPRC5C IFNGR1 TSPAN1 BTG2 PPT1 PPP1R12A SPTAN1 EXD2 SAT1 RPL15 MED16 SNX27 DHCR24 NCOA1 TLE2 PUM1 TBC1D2 RMND5B FLOT1 AKAP13 TMSB10 OSBPL10 HADHB CBX6 TMEM135 CLDN3 H2AC7 PRSS8 PEX2 MYH9 EFHD1 GOLGA1 VPS72 MAP7D1 DYRK2 CTNND2 STS CCNI RBM4 PIAS3 CEACAM6 GATA6 RYBP ATG14 PAK2 FYCO1 TRAF4 GTF2IRD1 RIMS3 ATP6V1E1 SIDT2 HBP1 ASB9 CKMT1A NPEPL1 PDGFA TUT7 S100A13 PIEZO1 GNE ACTA2 FAM50A TMEM59 KRT19 ZNF444 ARL4A C1orf115 TXNRD1 TCF3 GPNMB PACSIN2 DYNC1H1 KRCC1 GSTM1 H2BC9 SLC38A1 EPOR MGAT4B SLC6A8 CCN2 GRB10 NCOA3 UBE2H EDN1 ZYX TRIP4 SEMA3F TSPO TOGARAM1 FAM110B RHOC TAPBP RMND1 FZD5 PEX13 P4HTM TMEM127 RAB5A RAB2A RABEP2 NIPSNAP1 COA8 RHOB TSPYL1 RCAN1 CCDC28A ATP7B ADGRG1 FGFR3 SEC23A MAN2B2 DNAJC6 ZFTA TSC22D3 ERBB2 CALML5 MAPK8IP3 PAWR CACFD1 CHMP5 DBI HDGFL3 EPAS1 SRPK2 PPP1R2 ALDH4A1 POR AMIGO2 DHRS1 TUFT1 TSPAN14 SCNN1A POLI CRBN FOLH1 CTSB HOPX SYNJ2BP SLC61A1 RAB7A AREL1 CSTA ATMIN GALT ECE1 IER2 IRF6 ZMIZ1 SPDEF LGALS1 POMT1 DBNDD1 SPSB3 DNAL4 ANXA6 INPP4A TNFRSF21 GDI1 TNKS2 KIAA0232 CXADR DKK1 BCL7C PRR15L BMP7 HADHA SCO2 PJA2 TMEM132A PRR5 IQSEC1 BTG1 GCLC CDKN2B ELF3 PATZ1 CRK PLEKHF2 LSM14A AMPH MOAP1 GNPTAB ACOT8 C5orf15 IFI30 BCL3 ZNF185 GRINA CLDN1 CHMP1B CBLB COX19 ZNF83 GLB1 CXCR4 MCL1 P2RY6 DDA1 F2RL1 UVRAG PRKCD MBP ZNF140 CDS2 LOXL2 MRPS14 MUC1 PKP2 CAT DNAJB2 GNB1 SPINT1 CUL7 SOX4 NECAB3 MBNL2 IFT38 KLHDC10 AGAP1 ARHGAP5 COL9A2 APBB2 OAT TPM1 TBC1D8 ERBB3 RAP1GAP2 TAOK3 H2BC12 SELENOP MYL12B LRRC41 IFT88 BAMBI BRD3 SYNRG SH2D4A SMYD2 TAX1BP1 AVIL JAG2 TMEM43 FOXJ3 EFNA1 PHYH ACP6 SREBF1 ELMO2 ARL8B ZMYM3 ADIPOR2 MED12 PGRMC2 METRN QKI CCDC170 RSRP1 COPG1 CDR2L GOLGB1 AASDHPPT PMP22 IP6K2 FTH1 SKIL MED8 KRT4 FAM89B KIAA0513 EGR1 KATNIP THBS1 PDPK1 CDC42EP4 CASP9 STK3 CRIP2 LIN37 GAPVD1 CD55 BCAR3 SPIN2A NBAS GABARAPL1 LITAF PNPLA4 DGKD ACO2 SOX13 CSTPP1 SMPD1 SERPINB1 SNX6 APPL2 EXOC7 STX12 TRNAU1AP VPS13D NELL2 ATP9A MAN2A2 COPZ1 VGLL4 RAB3GAP2 EPS8L1 ENO2 ECH1 ZNF467 RAB22A CNKSR1 SNX4 FBXO28 MME PLK2 ITM2C WWOX PRDM4 ARNT2 WDR45 PTTG1IP R3HDM4 CASD1 ISG15 ETFA MXRA7 OSER1 INHBB ROCK2 WSB2 BRD2 ATP6V1G1 CDK7 CLMN PCDHAC2 OGA EML2 ATP6V1A ZNF428 RAB40B SLC6A14 OCLN ANXA4 PBXIP1 CAB39 VPS13C INPP5K RGPD6 NT5E TRAPPC2 ENTPD4 BCKDHA RUSF1 KDM6B CAMK2N1 CYB5R3 SAR1A ABCG1 ZNF277 NAGLU GPX4 SLC2A6 SOS2 SPG11 CTSA BCL2L1 TRAK2 SREBF2 ZC3HAV1 NEDD4 SEC31A ATP2C2 SGSM2 SOX9 LYPD3 TSC22D4 IGBP1 BPTF SRSF6 CAMK2G GPD1L UPK2 BLVRA PDP1 FRAT1 TXNRD2 WDR83OS AP1M2 HIVEP2 GADD45A IER5 PTOV1 DDHD2 CLDN4 ARHGDIA NOP53 MGST3 WBP1L ZFTRAF1 IFT20 UPK1A HERC1 ILK TAB2 PLGRKT DENND1B KLHL24 PRKAA1 MARK4 CLDN9 GGPS1 MKNK2 TSPAN31 SH2D3A TBC1D30 AMACR DBP GRB14 RETREG3 PAPSS1 DSTYK GALNT10 NEU1 TACC1 CETN2 GSTM4 PREP PXN MLF1 HOXB7 ARL1 ATG2B PCDH9 EFCAB14 PPP2CB RING1 NOTCH3 IRX5 ERMAP CERS2 SLC31A2 SERTAD3 WLS ZFP36L2 PTPN12 GSTT1 ST8SIA4 SHANK2 WDR13 MAP1LC3B CERT1 RAB3D DYRK1B ABLIM3 INPP5J RFTN1 BCAS1 ZNF329 IL1R1 SMAP1 PHACTR2 ARIH1 DCP2 PALLD GSE1 MARCKS TGFB3 SH3BP5 ZCCHC24 LTBP3 FBP1 RABAC1 CRAT TNRC6B BBLN PNRC1 SUOX NUPR1 PTMS PLXNB2 HYPK TFAP2A NUAK1 DDAH2 OBSL1 SSBP2 ALDH7A1 ATF3 HIP1R PDGFB CSRNP2 ST3GAL1 MEAK7 LHFPL2 ID3 MPHOSPH8 TUBA1A ACP2 PDE4DIP LRRC1 LPIN2 BASP1 VPS41 MISP GABARAP TTC3 ST3GAL4 GRB7 PIKFYVE H2AC8 CIRBP PLCB4 ARHGAP29 KRT81 MGLL SH3YL1 ARHGEF3 NPTN AHNAK SCYL3 CERS4 YIPF2 MAPK3 UROS SLC24A3 GOLGA8A CSNK1D GTF2B GATA3 BAK1 SWAP70 KDELR3 AFAP1 OCEL1 ID2 ADAM10 PLEKHB1 MT2A UBE2J1 ALDH3B2 PXDN DYNC2LI1 DSTN CDC50A SSBP3 MPZL2 TFEB GALNT1 NUMA1 DHRS3 MAP9 DCLK1 LGALS8 CRISP3 TPK1 TSC22D1 GOLGA5 EFEMP1 SHTN1 N4BP3 CDK13 PPP1CB SUPT4H1 LEPROT CHD3 GALNT7 NEDD9 SNAPC5 OFD1 AASS WFDC2 VGLL1 TM4SF1 KIDINS220 MCCC1 VPS54 NOTCH1 DAPK3 TSR3 RHOQ LAMP2 MAP2K6 PLD3 PSPC1 SELENBP1 RGS2 H2BC5 HES1 LRP10 TNFAIP1 DEGS1 ITGB4 ATP8A1 RAB6A ATP6AP1 SMPDL3A USP9X PGM3 TGFBR2 ST6GAL1 UST ABCA1 PPP1R13L NET1 LASP1 CNPPD1 NDST1 SH3BP4 SNX2 CLN3 ACVR1 COQ6 TOX4 CST3 ZMYM2 HPCAL1 LDLR RAB27B UBXN6 LAMB2 CNP PCGF2 PTP4A2 PHF11 SIGIRR LMF1 ANKRA2 CDH1 PLEKHA5 PBX1 PLIN2 ACKR3 WASHC5 TNFRSF11B PLBD1 LMBRD1 FOXO3 EPPK1 PCTP MED23 RAB9A STX7 DUSP3 CHST15 CLIC3 SC5D COBL TACC2 SLC12A2 WWTR1 COMT SNCG NAGPA INPP4B CNN2 ACADSB ABHD11 SMTN COG5 MYO1D PDLIM7 CLIP1 FAM114A1 CTNND1 SERINC1 STC1 MYO5A YIPF1 MT1F TCAF1 IGFBP7 ORAI3 PCMTD2 ACBD3 HILPDA SRCAP RUNDC3B TCIM KPNA6 CLK4 FAM13A AKR1C3 TNS3 RAB5B GNAS SUN1 FOXN3 SPRED2 MYLK QDPR TOM1 DIP2C H2AC14 RAB11A CPE S100P FOXO3B ARL15 MARF1 RPRM PPM1A RRAS ELOVL4 MAP1LC3B2 GDF15 APP RRAGC SGCG PIP4K2C ITGB1 CPT1A FLNA MBTPS1 VTCN1 LRP5 ADGRG6 PRPS1 KCNMA1 DAB2 ALAD RALGAPB WWP1 ARFGAP2 BCKDHB GPR107 ERBB4 EGLN3 SEC13 CAPN1 ETNK1 MKRN1 SRP14 PRSS22 H3C4 PSEN1 QPRT UBXN1 APMAP TMED3 ICE1 ZDHHC11 IDH3G AKAP9 ID4 FXR2 PKIG H2BC21 TTC12 FAM174B PRKAR2B SAMD4A EZR KRT18 TRIM62 MED13 NECAP2 LAMTOR3 PHF20 MAGED2 PIK3R3 USP33 LIMK2 CAP1 MOCS1 ANXA2 SURF1 CSNK1A1 HEATR6 DALRD3 MAP3K14 TSPYL2 BRD1 ATP6V1B2 SP110 SCRN1 PMEL GSTM3 IGFBP5 RTN1 NAMPT SOCS2 CTSL STAT3 CCDC93 NFATC3 TRIM24 ACOX1 HEBP2 ERGIC3 DYNC1I2 LRBA TNFRSF12A RAB6C SAP18 LMO4 RAB11FIP1 SEC14L1 COPA PTPRF CBX4 BBOF1 MOSPD3 KLHDC2 FEZ2 UBE2L6 MXD4 SDR39U1 ATP2A3 ZDHHC17 HECTD4 IRF7 TBC1D9 NCOR1 LDLRAD4 TUBB2A PIK3R2 GOLGA3 ZHX2 CD302 MFAP3 UGT1A1 ATP2B1 RPS6KA5 CCNG2 IDS NBEA WIPI1 ERCC1 GPR37 PER2 JUN RGS17 ARHGEF17 ANOS1 ZFAND3 ARHGAP8 MARCKSL1 LAMP1 SNN EFNA4 SGPL1 CHD1 KDM6A PSD3 ADNP STOM DUSP4 CLCN3 ZNF580 GPX3 ZFYVE26 GALNT6 PLSCR3 CKB KITLG MEAF6 KDELR2 EAPP PPM1H CORO1B DNM2 PANK3 ATG13 TRIB1 PRKAR1A GLG1 POMGNT1 CEP15 NFIB NEBL CTTN PAQR6 BAG6 LANCL1 TXNIP ERMP1 CTNNB1 IK PPL CARD14 HOXC13 EIF4B ZNF212 DNAAF4 DUSP10 SETD1B SLC2A10 NCDN CUL4B NINJ1 RPL22 PLXNB1 CDK2AP2 AQP3 CD47 EFNB2 H2AC19 MIDEAS CYBC1 ATP6V1D LIPA PLG EIF2AK1 PDLIM1 MYLIP TP53I3 ZMYND8 RBM47 UCP2 BRWD1 LRRFIP1 MAN1A2 ABLIM1 H2AC6 FAM149B1 MLF2 HMBOX1 MATN2 ELF5 HEXA CRIM1 ADAM9 TRAFD1 MAB21L4 LPIN1 TBX3 ATP6V1H BMP4 MT1G NRP1 CTDSP1 LIMA1 WDR47 CD151 OAS1 GLS RMND5A STXBP1 CEP104 ANXA3 KTN1 DOP1B PI4KA WWP2 ADD1 GUK1 SEC16A CDC42 GATAD1 LLGL2 BST2 CALM1 EHD3 LIMCH1 TUG1 REEP5 ACTR10 UAP1L1 STX18 LMCD1 ATRX MXRA5 IFT122 GSAP TBC1D17 CASK KIF1B ATXN2 MYH14 RRAGD RETSAT ABCC5
Column: 1752-0509-5-138-S1.XLS-Late_0_05_dn_probes_ann_txt-Gene

Genes (1519): UPK1A ZNF211 ARL4A WDR11 TAX1BP3 RMND1 SC5D CTNNB1 FOXI1 ID1 TMEM184B GLS AMIGO2 LRP10 SEMA4C BST2 TXNRD2 EGR1 KITLG TTC9 HAGH LIPA ELF3 INPP5J FURIN LAMP1 IGFBP7 SEMA3F HERC1 STON1 TACC1 KTN1 SIDT2 ARHGAP1 EFHD1 DEGS1 CTSH TFEB GABARAPL2 TOB2 RAPGEF2 ZER1 FRAT1 DBP BPTF PLEKHF2 HSPA1B NCDN APPBP2 SLC61A1 COPB1 ATP6V0D1 STX7 PPFIBP1 SLC24A3 MT1X CACFD1 TSPYL2 NT5E TNFRSF11B RAB6C BMP7 PTPRK PPP1R2 DUSP10 AMPH CSTA GPR107 GSTM4 ACP6 EPHB3 MOCS1 CDH1 GRB14 SLC12A2 IST1 SDC1 DUSP1 SDR39U1 CST3 RBM5 LAMP2 WBP1L SERINC3 MT1F HSPA1A DNAJC6 TRNAU1AP UGT1A1 EFCAB14 SNTB2 LRRC41 PTPN13 IER3 COPB2 RETREG3 OTUB1 DNAJC1 VPS37C NIPSNAP2 CD46 UBXN1 SMAD6 DHRS7 TMEM140 TSPAN15 JUN STS KRCC1 HYPK TBCB ZMYM3 CSNK1E TGFBI YIPF3 LMCD1 CEACAM6 MAB21L4 SLC9A1 AMOTL2 MT1G RAB3D ELMO2 IRF6 KYNU KDM4A FBXO3 RPRM SYT17 KLF6 TBC1D17 HSBP1 ACAA1 BSDC1 IK RGCC CHKA TRAF5 CDR2L SMAP1 H2BC4 P2RY2 PXDC1 INSIG2 ARHGAP12 CDH3 CRAT MGAT4B GNB1 CSGALNACT1 RHOC MIOS PLK2 SNX2 RALB TP53I3 CEP15 TSPAN14 ZNF277 DBI ITGB1 VPS13D DGKD IGFBP5 CCDC93 STXBP1 SGCG TSPYL1 BTG1 ILK SLC2A10 IGBP1 KYAT3 BRD3 WWP2 CLDN9 PATJ WWC3 IFNGR2 USP9X TMC6 LYPD1 PRR15L BTG2 GALNT6 SIDT1 TMEM41B WDR26 NOTCH1 CDC42EP4 CYP4B1 PINK1 FSCN1 TERF2IP NAMPT RTN1 PPOX TAB2 CHST15 EXOC7 BAMBI ZFP36L2 FOXN3 QKI ZDHHC11 CCZ1 UST CARMIL1 JUNB IL1R1 ARHGEF3 CDS2 HILPDA ROGDI TTC39A MAP7D1 NELL2 MAN2A2 SRI CPT1A CTDSP1 HOPX PRR5 NACC2 PACSIN2 DNM2 RING1 MED16 CDK5 CD151 ZNF212 LTA4H BCL3 TAPBP PNRC1 RAB27B CANT1 GUK1 FERMT2 TOX4 FAM174B RUSF1 GNE DENND1B COL4A5 EFNB2 BAZ2B RBKS NCK2 PCSK6 BRD1 SOX13 PDZRN3 PRKAR2B RUNDC3B CHMP1B ATG2A TPP1 ATP6V1G1 FZD5 DYNC2LI1 POGZ PI4KA CD164 GSE1 TUFT1 ABCG1 SEC14L1 SNAP23 MB CREB3L1 OSR2 BLVRA NINJ1 SHANK2 RGS17 HCAR3 FUCA1 SHTN1 DYNC1I2 NDRG1 PCDHAC2 ABLIM1 RAB2A CIRBP LIMK2 MT1H ZXDC WDR83OS IQCK UCP2 S100A13 ECE1 AKTIP DAB2 ARHGAP8 TRIB3 DALRD3 CRISP3 ADGRG6 TRAPPC2 ICE1 CRISPLD2 ALDH6A1 CAPN2 ZNF444 ITM2C PSAP AVIL WIPI2 F2RL1 MARF1 ACP2 LIMCH1 CD302 GATA2 MZF1 ZNF185 ARL4C MKNK2 EAPP DENND4C RAB20 PKP2 TRIM8 PCMTD2 TAOK3 MAP9 SOX9 SEC23A CSRNP2 NAGLU ST3GAL4 RIT1 SPTBN1 TMEM131L GOLGA3 ST6GAL1 STBD1 BRD3OS PLIN2 LPIN2 NECAP2 SLC35D2 CLSTN1 AREL1 DVL3 CNPPD1 ATP7B CXCR4 KRT86 SNAPC5 ZNF24 IFT88 AKAP8L TRPS1 RAB11A NQO1 MAP1LC3B TBX3 CERS2 IFI30 SNX6 DNAJB2 ABHD3 CLCN3 CYB5R3 PANK3 ZMIZ1 C3orf52 UBR4 TMSB10 CAT RCAN1 MACO1 FLNA PPP1R12A ST3GAL1 GNAS FAM114A1 CLK4 GAPVD1 PLEKHA5 MOAP1 COL9A2 RGL2 ETNK1 COPG1 NCOA3 ATP6V1A CDKN1A CRABP2 ATF3 ABI1 TTC3 RSRP1 LMF1 AGRN TBC1D30 RAB6A NFATC3 TOM1 TNS3 APBB2 UBE2H IDS MAP1B PIKFYVE PPP2R5B RNF13 RYBP ERMP1 ADIRF ATG13 TNS2 NDST1 NDRG3 ESR1 PPFIBP2 SPATA20 LYPD3 L1CAM GGPS1 COQ6 ABLIM3 RABEP2 RIN2 TRAK2 ZFYVE26 PAPSS1 SH3YL1 CD47 GOLGA1 FAM110B RBMS1 SHFL JUP STEAP3 PJA2 GALNT7 WASHC3 PLG CCDC92 TCIM CDK17 UCKL1 PAWR KPNA6 COMMD9 STRN4 DNAL4 NEBL GLB1 RHOQ GRB7 CEP104 DOP1B FXR2 RPL22 SERPINI1 ANXA4 SLC31A2 CNKSR1 FAM193B PHF11 GOLGA5 S100A10 SLC41A3 PDP1 GALT ATP9A TSC2 UPK3B PKIG MANBA VAMP3 TSR3 RFTN1 MCL1 NECAB3 LAMB2 AP2A2 PSD3 OSBPL8 JAG2 AASDHPPT NBEA CLIP1 RHOT1 EIF2AK3 DICER1 STK3 MYO5A PTPRU H3C4 TNFAIP1 PIGP QARS1 HMBOX1 SNX27 GPNMB SLC67A1 HMGCL OSER1 PCTP IGFBP3 ARHGAP5 TMEM135 ICA1 VPS13B HEBP2 YIPF1 ZNF281 CLDN3 MAN1A2 PDE4DIP REST RMND5A SYNGR3 DAPK3 CREB3L2 RNF43 TSG101 TLE1 GIPC1 FTH1 NET1 PAQR6 TMEM132A NDFIP1 ING4 TDRD7 OSBPL2 ATP6V0E2 COL5A1 AKAP9 LRRC1 WDR37 ACSS3 PXDN NUCB1 RUBCN KLF5 SSBP2 ANKRA2 DCP2 VAMP8 CBLB GOLGB1 SH2D4A CTTN TBC1D2 PXN LPP RAP1GAP RERE GAREM1 ATRX RIOK3 EPHB4 SH3GL1 GSTZ1 PTOV1 SMPD1 EFNA4 CTNND1 NVL CSRP1 TPK1 ATP2B1 TFPI DDR1 SEC13 MXRA5 RAB26 FAM13A POMT1 ST8SIA4 CNN2 BMPR2 RASA1 BRWD1 GPX4 LDLRAD4 IRX5 BAG6 ACOT8 SAMD4A ID2 OAS1 CALD1 ATP6V1B2 INPP5K CDK13 PGM3 ANXA2 LYN HADHB GPD1L LTF TEAD3 SCP2 SRPK2 OSBPL10 TRIM24 BCL7C COBL GATA3 UBA3 MKRN1 ARHGEF10L SMYD3 NFIB DENND2D KDELR2 PIAS3 CHST12 SAR1A WASHC2A RND3 PRPS1 S100A11 RRAGC DDX60 TCF7L2 DUSP2 KDELR3 TOGARAM1 RALGAPA1 SNAI2 FBXO38 CHD1 SEC16A GADD45A IGF2R METTL25B GTF2IRD1 ATP2A3 CAPN1 SNX4 TGFB3 SLC16A2 RBM39 HECTD4 KDM6B ZNF580 PLEC RAB29 UBA1 MFAP3 PTPN12 HTRA1 SECISBP2 ACOX1 NOTCH3 FNBP1L SETD1B PCDH9 FKBP9 CTDSP2 SLC2A6 COL18A1 KIAA0513 PLCE1 VASP C5orf15 ANXA3 KLHDC2 RETREG1 SAP18 BLNK PHACTR2 LTBP3 PPM1H CCNG2 NEDD9 ZC3HAV1 CNP IDH2 PGRMC2 MEAF6 EPOR AHNAK ACTA2 BBS4 EXD2 STK38 DYNLRB1 FZD4 DDIT4 IDH1 ANXA6 KDM5B EPS8 SH2D3A TXNRD1 STAT3 IRF9 KIFBP PNPLA4 MCCC1 BCAS1 ATG2B PAIP1 CTNNA1 LMO4 NR2C1 PLA2G4C GTF3C1 KRT4 DCTN2 DSTYK SRSF6 ERGIC3 PHF20 PMP22 SDC4 SORL1 DYRK2 PAK2 ATP2C2 PPP1CB ACBD3 COMT SECISBP2L MEF2A ZMYM2 STOM CASD1 APMAP RND1 P2RY6 PHYH DNAAF4 SGPL1 TSPAN1 ACAA2 GSTM3 KIF3B RFNG CLC LGALS3 MYL12B C1orf115 HEBP1 PIK3C2B GTF2B TPM1 ZNF467 RNF44 BCL2L1 WDR13 TNRC6B SAT1 TMEM43 TSPAN12 HCFC1R1 KRT8 EPS8L2 ANK3 MYLK TRAM2 UBE2L6 PLEKHB2 PTGER4 TUT7 PPP1R13L PMEPA1 OAT SYTL2 ACTG2 RASL11B SURF1 MFAP3L BBOF1 WDR45 ERBB3 CDKN2B ZHX2 FAM53B OFD1 LLGL2 ELOVL4 DLX2 PTK6 MYH9 RALGAPB ETFA DMXL1 TRIM2 FAM50A MIA3 PSPC1 THBS1 TNFRSF12A GPRC5C CERS4 SCNN1A ADAM9 MED8 ZNF292 THBS3 CYTH2 SPRED2 ABCC1 SOCS2 RPS6KA5 IQGAP1 SUOX DRAM1 SLC17A5 PDPK1 PLPP2 KDM3A CUL4B PLXNA1 CSNK1D BASP1 MAP2K6 BLTP1 MYH14 CTSB WIPI1 KLHL24 SKIL MED13 NDST2 SRCAP IFIT1 SCRN1 BMP4 SNN MEAK7 PBXIP1 TLE2 SHROOM2 TCF3 METRN FAM168A FAM149B1 TSNAX CRK GNS CYBC1 NAPA ZNF83 PDLIM1 FILIP1L NOP53 RPL15 RETSAT VAT1 TMEM59 SERPINB1 PMPCB PBX1 CHCHD7 H4C8 ACO2 MED12 RAB5A SMYD2 MMP24OS BACE1 GABARAP ATP6V1E1 ATXN2 TGFBR2 ZBTB10 NEDD4 RHBDF1 NOL3 MXRA7 ID4 SMTN AKR1C3 DUSP3 APPL2 RAB7A RIPK4 YIPF5 BCAM ARL8B INHBB MAOA KLC1 TRIP4 LRBA CHD3 SQSTM1 DUSP4 SUPT4H1 PRSS8 RBM4 MXD4 MECOM SMARCE1 ENTPD4 ATP8A1 KATNIP MAP4 NBAS ZNF428 ATP7A MISP SELENOP CYRIB LPIN1 TRIM62 GYG2 MSX2 VAMP5 SP110 MAN2B2 ADRA2C SEC31A ENSA SUSD6 ARIH1 SH3BGRL3 LAMTOR3 MLPH IFT38 ZNF217 EIF2AK1 PLXNB2 TBC1D8 KMT5B RABGAP1 CKB ARHGDIA CETN2 VPS72 ST3GAL5 USP11 INPPL1 POLI INPP4A SREBF2 ZFTA PARVA BRD2 ADAM10 HBP1 ASAP1 LGALS8 CAMK2G BNIP3L NEU1 MOSPD3 RIMS3 ZNF350 PVALB GSAP MUC1 PIEZO1 POFUT2 RAB22A MMD CALML5 STC1 MBTPS1 VGLL1 MAPK12 ROCK2 SPSB3 RGS2 CPE ENO2 LGALS1 SCCPDH DDA1 NME6 NUAK1 INAVA ASAH1 OCLN PREP FTO ITGAV H2BC5 WWOX SERTAD3 AFAP1 PPL PTP4A2 ITGB4 IGSF3 CDC50A DAG1 MAPK3 CBX6 GM2A MIDEAS SGSH SOX4 BEX4 GRN RAB9A AVL9 CDC42 KAT2B CERK GDF15 CAST APLP2 FAM89B PLCB4 ACVR1 CTSA ENPP1 CORO1B WSB2 CTSL CUL7 SLC39A7 CDK7 ZSWIM8 GBP2 EDN1 CLIC3 KIDINS220 LEPROT RAB40B PLGLB2 DSTN PRKAR1A ZMYND8 IER5 PPP2CB COQ10B TMED3 R3HDM2 ERMAP KDM6A HEATR6 NUMA1 COBLL1 SLC75A1 DYNC1LI1 CFD RAB11FIP1 CLN3 POR GPR37 GAS2L1 TIA1 ACOX3 TACC2 RFC5 PLD3 GNPTAB LOXL2 MED23 CRIM1 ADCY6 F11R WDR6 ARNT2 HIVEP2 EPS8L1 PPM1A PRDM4 AGAP1 MTCL1 MLF1 IFT20 NAGPA TRAFD1 ATMIN RAB3GAP2 DBNDD1 CHMP3 GRB10 ARHGEF17 PDGFB GABBR2 MME ARFGAP2 FUT8 KCNMA1 HS1BP3 WFDC2 LRP5 EFEMP1 NBR1 CCNI SGMS1 KLHDC10 PLBD1 IP6K2 SMAD3 MPHOSPH8 ENC1 SLC12A7 YIPF2 COPA PDLIM5 ABHD11 MRPS14 LIMA1 SEC24A POMGNT1 FLOT2 MYLIP SH3BP5 SNCG IFT122 DHRS3 ERCC1 INPP4B ASB9 PEX2 AQP3 P4HTM MATN2 GPX3 RFX5 HOXC13 TSPAN31 SPG11 STAM2 TSC22D3 SMPDL3A FYCO1 PRMT2 LRRFIP1 ZFTRAF1 GABARAPL1 FEZ2 LHFPL2 H1-2 QSOX1 FOXJ3 GPR137B UBXN6 APP TUG1 ACADSB HPN ZNF140 ZDHHC17 AKAP13 CLMN C1orf56 MPZL2 ARF4 KIAA0232 CDK2AP2 SYNJ2BP RRAS IL13RA1 SLC4A1AP CSTPP1 NCOA1 EFNA1 STX6 TTC12 PATZ1 CHMP5 TPM4 MMUT STX12 KDM5A ATP6V1D PLEKHB1 PIK3R2 RWDD2A ACTR10 WWTR1 PITPNA TRIB1 MARCHF8 ZNF329 ADD1 CRBN RBL2 UROS FBP1 UAP1L1 FOLH1 LANCL1 CRNKL1 VPS41 ECH1 IDH3G ADIPOR2 RAP1GAP2 DNAJC16 EFR3A KIAA0319L MARK4 SCYL3 STX18 SWAP70 GLTP CCDC6 ZKSCAN1 ADGRG1 PRODH DNAJC15 CIB1 CYFIP2 RGPD6 ID3 GPATCH2 REEP5 WDR47 GSTM1 LDLR GALNT1 ABCC3 FLOT1 MARCHF2 HEXA DYNLT1 GATD3 CDK19 GLG1 PRKCZ MAPK8IP3 SREBF1 ADNP PNISR LRRK1 LASP1 MOSPD1 KRT18 TUBA1A MAP3K14 TCAF1 PEX13 MGLL LAMB1 FBXO28 R3HDM4 PMEL AMACR MINPP1 MYO1B MBNL2 ATG14 GOLGA8A GATA6 ACTN4 SIGIRR DHCR24 MLF2 ARID5B CBX4 JAG1 PLXNA3 KRT81 HECTD3 PLXNB1 SH3BGRL SH3GLB2 BBLN ACSL3 CLDN1 SH3BP4 COPZ1 TMEM127 EHD3 FNBP1 H2BC21 LITAF PPT1 MBP VGLL4 SPDEF ALDH4A1 FGF13 S100P ZDHHC7 OCEL1 DYNC1H1 ABCA1 QDPR ALDH3B2 LDOC1 MTFR1 LARP6 PDLIM7 TIMP3 ABCC5 ZCCHC24 PLS1 CKMT1A DBN1 PALLD ACKR3 CCN2 PIK3C3 DCTN1 TSC22D1 BCAR3 DIP2C SCARB2 SRP14 ARL1 CARD14 KRT7 ARHGAP29 GRINA SSBP3 ELF5 VPS28 CAB39 TFAP2A RTL8C SASH1 LMBRD1 ANOS1 BHLHE40 PSEN1 FGFR3 AP1M2 ERBB2 NUDT4 AASS EIF4ENIF1 GATAD1 ZFAND3 PJA1 CAPNS1 CXADR NCOA2 PDGFA ATP6AP1 LXN IFNGR1 DHRS1 STK38L RALGDS BIK ISG15 NEDD4L PLSCR3 RXRA TBC1D9 FBN2 MARCKSL1 CAP1 ZNF226 H2AC11 AUH FOXO3 SGSM3 NIPSNAP1 PPP2R1A ZNF91 VPS54 EML2 EZR SOS2 PLGRKT N4BP3 SLC38A1 CD55 MGST3 MAGEH1 ERBB4 SATB1 IRF7 GAA ETHE1 FBXO11 MT2A PGLS WLS CSNK1A1 SERINC1 TAX1BP1 KRT19 COPZ2 USP33 CLU SLC35E2B H2BC12 PHLDA3 EIF4B IFI27 NRP1 DUSP8 VTCN1 ALAD SSH3 SESN1 EPAS1 TSPO HES1 ATXN1 ARL15 OGA PIP4K2C IQSEC1 WWP1 NRBP1 PRSS22 JPT2 ITGB6 TSC22D4 QPRT GOLPH3 H2AC7 MYO1D SPINT1 TMPRSS2 GDI1 DDHD2 MAP4K4 TJP2 STAT4 TUBB2A NAGK BCKDHA MID1IP1 TRIOBP SELENBP1 NCOR1 ALDH7A1 CYB5R1 H2AC6 COX19 PIK3IP1 TM4SF1 CDC14B BCOR TACSTD2 HADHA UPK2 NPTN CYP1A1 CCDC170 PIK3R3 RBM47 BAK1 RABAC1 CRYBG1 WASHC5 YPEL5 CACNB3 CASK NUPR1 HERPUD1 BCKDHB PTTG1IP ARL6IP5 SKP1 SPTAN1 BCAS3 DCLK1 EGLN3 SYF2 WIPF2 SUN1 APOD GRAMD2B ATP6V1H RMND5B CCDC28A SGSM2 TGFB2 FZD2 TSPAN9 CEACAM5 SLC6A8 FGFR4 MAGED2 AHR GCLC PUM1 INSR CAMK2N1 RAB5B CERT1 GALNT10 CALM1 UBR2 HIP1R FMO5 PTPRF MXI1 CASP9 PRKCD VPS13C TRIB2 ORAI3 MYO6 HPCAL1 CCN1 SPIN2A OPTN RAI2 OBSL1 RHOB TLE5 IER2 DDAH2 TNFRSF21 LTBP1 TNKS2 CRIP2 ZYX TRAF4 CTNND2 CLDN4 DKK1 UVRAG PER2 COG5 PTMS DYRK1B CA5B RRAGD GGTLC1 KIF1B NAXD
Column: 1752-0509-5-138-S1.XLS-Late_0_05_dn_probes_ann_txt-Ensembl_gene_ID

Paper: PMC3225231 (part 2 of 2)
